Paper: PMC9069408
Gene lists read by software from the paper's tables and supplementary files (Rummagene). Names were converted to human gene symbols, whatever the organism studied; row order is not kept.

Column: main.nxml--Gene_name
Caption: TRP cation channel 1 (MCOLN1)-mediated lysosome calcium homeostasis, and PSEN1 deficiency elevates lysosomal pH52,53 (**Table 1**)  AD-related gene mutation links with the autophagy–lysosomal pathwayPSEN1PSEN2PICALMCSTDPLD3UBQLN1GRNSORL1CLU
Genes (8): CLU GRN PICALM PLD3 PSEN1 PSEN2 SORL1 UBQLN1
